Paper: PMC4771175 (part 20 of 21)
Source: Rummagene, which extracts columns of genes from supplementary tables. Genes are given as human symbols even where the study used another organism, and not in the table's order.

Column: pcbi.1004765.s016.xlsx-A_Reactome_gene_lists-Unnamed_954
Genes (6): KLHL12, MED30, PDPK1, POLR2F, TRPC6, URM1

Column: pcbi.1004765.s016.xlsx-A_Reactome_gene_lists-Unnamed_955
Genes (6): KLK2, MED31, PDYN, POLR2H, TRPC7, USP9X

Column: pcbi.1004765.s016.xlsx-A_Reactome_gene_lists-Unnamed_956
Genes (6): KLK3, MED4, PEA15, POLR2K, TSHB, VARS1

Column: pcbi.1004765.s016.xlsx-A_Reactome_gene_lists-Unnamed_957
Genes (6): KMT2D, MED6, PEBP1, POLR2L, TSHR, VARS2

Column: pcbi.1004765.s016.xlsx-A_Reactome_gene_lists-Unnamed_958
Genes (6): KNG1, MED7, PENK, POLR3A, UTS2, VDR

Column: pcbi.1004765.s016.xlsx-A_Reactome_gene_lists-Unnamed_959
Genes (6): KNTC1, MED8, PF4, POLR3B, UTS2B, WARS1

Column: pcbi.1004765.s016.xlsx-A_Reactome_gene_lists-Unnamed_960
Genes (6): KRAS, MED9, PHB1, POLR3C, UTS2R, WARS2

Column: pcbi.1004765.s016.xlsx-A_Reactome_gene_lists-Unnamed_961
Genes (6): KREMEN1, MGAM, PIK3CA, POLR3D, VAV1, WDR4

Column: pcbi.1004765.s016.xlsx-A_Reactome_gene_lists-Unnamed_962
Genes (6): KREMEN2, MGLL, PIK3CB, POLR3E, VAV2, WDR77

Column: pcbi.1004765.s016.xlsx-A_Reactome_gene_lists-Unnamed_963
Genes (6): KSR1, MGST1, PIK3CD, POLR3F, VAV3, WTAP

Column: pcbi.1004765.s016.xlsx-A_Reactome_gene_lists-Unnamed_964
Genes (6): KSR2, MGST2, PIK3CG, POLR3G, VIP, WWTR1

Column: pcbi.1004765.s016.xlsx-A_Reactome_gene_lists-Unnamed_965
Genes (6): KTN1, MGST3, PIK3R1, POLR3GL, VIPR1, XPO1

Column: pcbi.1004765.s016.xlsx-A_Reactome_gene_lists-Unnamed_966
Genes (6): LAMTOR1, MINPP1, PIK3R2, POLR3H, VIPR2, XPO5

Column: pcbi.1004765.s016.xlsx-A_Reactome_gene_lists-Unnamed_967
Genes (6): LAMTOR2, MLX, PIK3R3, POLR3K, XCL1, XPOT

Column: pcbi.1004765.s016.xlsx-A_Reactome_gene_lists-Unnamed_968
Genes (6): LAMTOR3, MLXIPL, PIK3R5, POM121, XCL2, XRN1

Column: pcbi.1004765.s016.xlsx-A_Reactome_gene_lists-Unnamed_969
Genes (6): LAMTOR4, MLYCD, PIK3R6, PLPP4, XCR1, YAP1

Column: pcbi.1004765.s016.xlsx-A_Reactome_gene_lists-Unnamed_970
Genes (5): LAMTOR5, MMAA, PLA2G4A, PLPP5, YARS1

Column: pcbi.1004765.s016.xlsx-A_Reactome_gene_lists-Unnamed_971
Genes (5): LAT, MMAB, PLCB1, PPM1B, YARS2

Column: pcbi.1004765.s016.xlsx-A_Reactome_gene_lists-Unnamed_972
Genes (5): LATS1, MMACHC, PLCB2, PPP2CA, YBX1

Column: pcbi.1004765.s016.xlsx-A_Reactome_gene_lists-Unnamed_973
Genes (5): LATS2, MMADHC, PLCB3, PPP2CB, YWHAB

Column: pcbi.1004765.s016.xlsx-A_Reactome_gene_lists-Unnamed_974
Genes (5): LCK, MMS19, PLCB4, PPP2R1A, YWHAE

Column: pcbi.1004765.s016.xlsx-A_Reactome_gene_lists-Unnamed_975
Genes (5): LDLR, MOCOS, PLEKHG2, PPP2R1B, YWHAG

Column: pcbi.1004765.s016.xlsx-A_Reactome_gene_lists-Unnamed_976
Genes (5): LEF1, MOCS1, PLEKHG5, PPP2R5A, YWHAH

Column: pcbi.1004765.s016.xlsx-A_Reactome_gene_lists-Unnamed_977
Genes (5): LEO1, MOCS2, PLXNB1, PPP2R5B, YWHAQ

Column: pcbi.1004765.s016.xlsx-A_Reactome_gene_lists-Unnamed_978
Genes (5): LEP, MOCS3, PMCH, PPP2R5C, YWHAZ

Column: pcbi.1004765.s016.xlsx-A_Reactome_gene_lists-Unnamed_979
Genes (5): LEPR, MPC1, PNOC, PPP2R5D, TSLIG1

Column: pcbi.1004765.s016.xlsx-A_Reactome_gene_lists-Unnamed_980
Genes (5): LFNG, MPC2, POMC, PPP2R5E, ZCRB1

Column: pcbi.1004765.s016.xlsx-A_Reactome_gene_lists-Unnamed_981
Genes (5): LGR4, MRI1, PPBP, PPP3CA, ZFP1

Column: pcbi.1004765.s016.xlsx-A_Reactome_gene_lists-Unnamed_982
Genes (5): LGR5, MSMO1, PPP1CA, PPP3CB, ZFP14

Column: pcbi.1004765.s016.xlsx-A_Reactome_gene_lists-Unnamed_983
Genes (5): LGR6, MT-ATP6, PPP1R1B, PPP3R1, ZFP2

Column: pcbi.1004765.s016.xlsx-A_Reactome_gene_lists-Unnamed_984
Genes (5): LHB, MT-ATP8, PPP2CA, PPP5C, ZFP28

Column: pcbi.1004765.s016.xlsx-A_Reactome_gene_lists-Unnamed_985
Genes (5): LHCGR, MT-CO1, PPP2CB, PRKACA, ZFP30

Column: pcbi.1004765.s016.xlsx-A_Reactome_gene_lists-Unnamed_986
Genes (5): LIMK1, MT-CO2, PPP2R1A, PRKACB, ZFP36

Column: pcbi.1004765.s016.xlsx-A_Reactome_gene_lists-Unnamed_987
Genes (5): LIMK2, MT-CO3, PPP2R1B, PRKACG, ZFP36L1

Column: pcbi.1004765.s016.xlsx-A_Reactome_gene_lists-Unnamed_988
Genes (5): LIN7B, MT-CYB, PPP2R5A, PRKAR1A, ZFP37

Column: pcbi.1004765.s016.xlsx-A_Reactome_gene_lists-Unnamed_989
Genes (5): LINGO1, MT-ND1, PPP2R5B, PRKAR1B, ZFP69

Column: pcbi.1004765.s016.xlsx-A_Reactome_gene_lists-Unnamed_990
Genes (5): LPAR1, MT-ND2, PPP2R5C, PRKAR2A, ZFP69B

Column: pcbi.1004765.s016.xlsx-A_Reactome_gene_lists-Unnamed_991
Genes (5): LPAR2, MT-ND3, PPP2R5D, PRKAR2B, ZFP90

Column: pcbi.1004765.s016.xlsx-A_Reactome_gene_lists-Unnamed_992
Genes (5): LPAR3, MT-ND4, PPP2R5E, PRKCA, ZIK1

Column: pcbi.1004765.s016.xlsx-A_Reactome_gene_lists-Unnamed_993
Genes (5): LPAR4, MT-ND4L, PPP3CA, PRKCB, ZIM2

Column: pcbi.1004765.s016.xlsx-A_Reactome_gene_lists-Unnamed_994
Genes (5): LPAR5, MT-ND5, PPP3CB, PRKCD, ZIM3

Column: pcbi.1004765.s016.xlsx-A_Reactome_gene_lists-Unnamed_995
Genes (5): LPAR6, MT-ND6, PPP3CC, PRKCE, ZKSCAN1

Column: pcbi.1004765.s016.xlsx-A_Reactome_gene_lists-Unnamed_996
Genes (5): LPL, MTAP, PPP3R1, PRKCG, ZKSCAN3

Column: pcbi.1004765.s016.xlsx-A_Reactome_gene_lists-Unnamed_997
Genes (5): LRAT, MTF1, PPP5C, PRKCQ, ZKSCAN4

Column: pcbi.1004765.s016.xlsx-A_Reactome_gene_lists-Unnamed_998
Genes (5): LRIG1, MTHFD1, PPY, PRKCSH, ZKSCAN5

Column: pcbi.1004765.s016.xlsx-A_Reactome_gene_lists-Unnamed_999
Genes (5): LRP1, MTHFD1L, PRKACA, PRKDC, ZKSCAN7

Column: pcbi.1004765.s016.xlsx-A_Reactome_gene_lists-Unnamed_1000
Genes (5): LRP10, MTHFR, PRKACB, PRKG1, ZKSCAN8

Column: pcbi.1004765.s016.xlsx-A_Reactome_gene_lists-Unnamed_1001
Genes (5): LRP12, MTM1, PRKACG, PRL, ZMAT5

Column: pcbi.1004765.s016.xlsx-A_Reactome_gene_lists-Unnamed_1002
Genes (5): LRP2, MTMR1, PRKAR1A, PRLR, ZNF10

Column: pcbi.1004765.s016.xlsx-A_Reactome_gene_lists-Unnamed_1003
Genes (5): LRP5, MTMR14, PRKAR1B, PROS1, ZNF100

Column: pcbi.1004765.s016.xlsx-A_Reactome_gene_lists-Unnamed_1004
Genes (5): LRP6, MTMR2, PRKAR2A, PRSS2, ZNF101

Column: pcbi.1004765.s016.xlsx-A_Reactome_gene_lists-Unnamed_1005
Genes (5): LRP8, MTMR3, PRKAR2B, PRSS3, ZNF112

Column: pcbi.1004765.s016.xlsx-A_Reactome_gene_lists-Unnamed_1006
Genes (5): LTB4R, MTMR4, PRKCA, PSMA1, ZNF114

Column: pcbi.1004765.s016.xlsx-A_Reactome_gene_lists-Unnamed_1007
Genes (5): LTB4R2, MTMR6, PRKCB, PSMA2, ZNF12

Column: pcbi.1004765.s016.xlsx-A_Reactome_gene_lists-Unnamed_1008
Genes (5): LYN, MTMR7, PRKCD, PSMA3, ZNF124

Column: pcbi.1004765.s016.xlsx-A_Reactome_gene_lists-Unnamed_1009
Genes (5): MAD1L1, MTR, PRKCE, PSMA4, ZNF133

Column: pcbi.1004765.s016.xlsx-A_Reactome_gene_lists-Unnamed_1010
Genes (5): MAD2L1, MTRR, PRKCG, PSMA5, ZNF135

Column: pcbi.1004765.s016.xlsx-A_Reactome_gene_lists-Unnamed_1011
Genes (5): MADD, MTTP, PRKCH, PSMA6, ZNF136

Column: pcbi.1004765.s016.xlsx-A_Reactome_gene_lists-Unnamed_1012
Genes (5): MAG, MMUT, PRKCQ, PSMA7, ZNF138

Column: pcbi.1004765.s016.xlsx-A_Reactome_gene_lists-Unnamed_1013
Genes (5): MAGED1, MVD, PRLH, PSMA8, ZNF14

Column: pcbi.1004765.s016.xlsx-A_Reactome_gene_lists-Unnamed_1014
Genes (5): MAML1, MVK, PRLHR, PSMB1, ZNF140

Column: pcbi.1004765.s016.xlsx-A_Reactome_gene_lists-Unnamed_1015
Genes (5): MAML2, NAALAD2, PROK1, PSMB10, ZNF141

Column: pcbi.1004765.s016.xlsx-A_Reactome_gene_lists-Unnamed_1016
Genes (5): MAML3, NADK, PROK2, PSMB11, ZNF143

Column: pcbi.1004765.s016.xlsx-A_Reactome_gene_lists-Unnamed_1017
Genes (5): MAMLD1, NADSYN1, PROKR1, PSMB2, ZNF154

Column: pcbi.1004765.s016.xlsx-A_Reactome_gene_lists-Unnamed_1018
Genes (5): MAP2K1, NAGLU, PROKR2, PSMB3, ZNF155

Column: pcbi.1004765.s016.xlsx-A_Reactome_gene_lists-Unnamed_1019
Genes (5): MAP2K2, NAGS, PSAP, PSMB4, ZNF157

Column: pcbi.1004765.s016.xlsx-A_Reactome_gene_lists-Unnamed_1020
Genes (5): MAP2K5, NAMPT, PSMA1, PSMB5, ZNF160

Column: pcbi.1004765.s016.xlsx-A_Reactome_gene_lists-Unnamed_1021
Genes (5): MAP3K11, NAPRT, PSMA2, PSMB6, ZNF169

Column: pcbi.1004765.s016.xlsx-A_Reactome_gene_lists-Unnamed_1022
Genes (5): CIAO3, MAP3K7, PSMA3, PSMB7, ZNF17

Column: pcbi.1004765.s016.xlsx-A_Reactome_gene_lists-Unnamed_1023
Genes (5): MAPK1, NAT1, PSMA4, PSMB8, ZNF175

Column: pcbi.1004765.s016.xlsx-A_Reactome_gene_lists-Unnamed_1024
Genes (5): MAPK11, NAT2, PSMA5, PSMB9, ZNF18

Column: pcbi.1004765.s016.xlsx-A_Reactome_gene_lists-Unnamed_1025
Genes (5): MAPK12, NCAN, PSMA6, PSMC1, ZNF180

Column: pcbi.1004765.s016.xlsx-A_Reactome_gene_lists-Unnamed_1026
Genes (5): MAPK13, NCOA1, PSMA7, PSMC2, ZNF184

Column: pcbi.1004765.s016.xlsx-A_Reactome_gene_lists-Unnamed_1027
Genes (5): MAPK14, NCOA2, PSMA8, PSMC3, ZNF189

Column: pcbi.1004765.s016.xlsx-A_Reactome_gene_lists-Unnamed_1028
Genes (5): MAPK3, NCOA3, PSMB1, PSMC4, ZNF19

Column: pcbi.1004765.s016.xlsx-A_Reactome_gene_lists-Unnamed_1029
Genes (5): MAPK4, NCOA6, PSMB10, PSMC5, ZNF195

Column: pcbi.1004765.s016.xlsx-A_Reactome_gene_lists-Unnamed_1030
Genes (5): MAPK6, NCOR1, PSMB11, PSMC6, ZNF197

Column: pcbi.1004765.s016.xlsx-A_Reactome_gene_lists-Unnamed_1032
Genes (5): MAPK7, NDOR1, PSMB3, PSMD10, ZNF20

Column: pcbi.1004765.s016.xlsx-A_Reactome_gene_lists-Unnamed_1033
Genes (5): MAPK8, NDST1, PSMB4, PSMD11, ZNF200

Column: pcbi.1004765.s016.xlsx-A_Reactome_gene_lists-Unnamed_1034
Genes (5): MAPKAP1, NDST2, PSMB5, PSMD12, ZNF202

Column: pcbi.1004765.s016.xlsx-A_Reactome_gene_lists-Unnamed_1035
Genes (5): MAPKAPK2, NDST3, PSMB6, PSMD13, ZNF205

Column: pcbi.1004765.s016.xlsx-A_Reactome_gene_lists-Unnamed_1036
Genes (5): MAPKAPK3, NDST4, PSMB7, PSMD14, ZNF208

Column: pcbi.1004765.s016.xlsx-A_Reactome_gene_lists-Unnamed_1037
Genes (5): MAPKAPK5, NDUFA1, PSMB8, PSMD2, ZNF211

Column: pcbi.1004765.s016.xlsx-A_Reactome_gene_lists-Unnamed_1038
Genes (5): MAPRE1, NDUFA10, PSMB9, PSMD3, ZNF212

Column: pcbi.1004765.s016.xlsx-A_Reactome_gene_lists-Unnamed_1039
Genes (5): MARK3, NDUFA11, PSMC1, PSMD4, ZNF213

Column: pcbi.1004765.s016.xlsx-A_Reactome_gene_lists-Unnamed_1040
Genes (5): MATK, NDUFA12, PSMC2, PSMD5, ZNF214

Column: pcbi.1004765.s016.xlsx-A_Reactome_gene_lists-Unnamed_1041
Genes (5): MC1R, NDUFA13, PSMC3, PSMD6, ZNF215

Column: pcbi.1004765.s016.xlsx-A_Reactome_gene_lists-Unnamed_1042
Genes (5): MC2R, NDUFA2, PSMC4, PSMD7, ZNF221

Column: pcbi.1004765.s016.xlsx-A_Reactome_gene_lists-Unnamed_1043
Genes (5): MC3R, NDUFA3, PSMC5, PSMD8, ZNF222

Column: pcbi.1004765.s016.xlsx-A_Reactome_gene_lists-Unnamed_1044
Genes (5): COXFA4, MC4R, PSMC6, PSMD9, ZNF223

Column: pcbi.1004765.s016.xlsx-A_Reactome_gene_lists-Unnamed_1045
Genes (5): MC5R, NDUFA6, PSMD1, PSME1, ZNF224

Column: pcbi.1004765.s016.xlsx-A_Reactome_gene_lists-Unnamed_1046
Genes (5): MCF2, NDUFA7, PSMD10, PSME2, ZNF225

Column: pcbi.1004765.s016.xlsx-A_Reactome_gene_lists-Unnamed_1047
Genes (5): MCF2L, NDUFA8, PSMD11, PSME3, ZNF226

Column: pcbi.1004765.s016.xlsx-A_Reactome_gene_lists-Unnamed_1048
Genes (5): MCHR1, NDUFA9, PSMD12, PSME4, ZNF227

Column: pcbi.1004765.s016.xlsx-A_Reactome_gene_lists-Unnamed_1049
Genes (5): MCHR2, NDUFAB1, PSMD13, PSMF1, ZNF23

Column: pcbi.1004765.s016.xlsx-A_Reactome_gene_lists-Unnamed_1050
Genes (5): MDK, NDUFAF2, PSMD14, PSTPIP1, ZNF230

Column: pcbi.1004765.s016.xlsx-A_Reactome_gene_lists-Unnamed_1051
Genes (5): MDM2, NDUFAF3, PSMD2, PTAFR, ZNF233

Column: pcbi.1004765.s016.xlsx-A_Reactome_gene_lists-Unnamed_1052
Genes (5): MEF2A, NDUFAF4, PSMD3, PTEN, ZNF234

Column: pcbi.1004765.s016.xlsx-A_Reactome_gene_lists-Unnamed_1053
Genes (5): MEF2C, NDUFAF5, PSMD4, PTK2, ZNF235

Column: pcbi.1004765.s016.xlsx-A_Reactome_gene_lists-Unnamed_1054
Genes (5): MEN1, NDUFAF6, PSMD5, PTK2B, ZNF248

Column: pcbi.1004765.s016.xlsx-A_Reactome_gene_lists-Unnamed_1055
Genes (5): METAP1, NDUFAF7, PSMD6, PTPN1, ZNF25

Column: pcbi.1004765.s016.xlsx-A_Reactome_gene_lists-Unnamed_1056
Genes (5): METAP2, NDUFB1, PSMD7, PTPN11, ZNF250

Column: pcbi.1004765.s016.xlsx-A_Reactome_gene_lists-Unnamed_1057
Genes (5): MFNG, NDUFB10, PSMD8, PTPN2, ZNF253

Column: pcbi.1004765.s016.xlsx-A_Reactome_gene_lists-Unnamed_1058
Genes (5): MGLL, NDUFB11, PSMD9, PTPN6, ZNF254

Column: pcbi.1004765.s016.xlsx-A_Reactome_gene_lists-Unnamed_1059
Genes (5): MIB1, NDUFB2, PSME1, PTPRA, ZNF256

Column: pcbi.1004765.s016.xlsx-A_Reactome_gene_lists-Unnamed_1060
Genes (5): MIB2, NDUFB3, PSME2, PTPRC, ZNF257

Column: pcbi.1004765.s016.xlsx-A_Reactome_gene_lists-Unnamed_1076
Genes (5): MIS12, NDUFS8, PTH1R, RAPGEF1, ZNF300

Column: pcbi.1004765.s016.xlsx-A_Reactome_gene_lists-Unnamed_1077
Genes (5): MRTFA, NDUFV1, PTH2, RAPGEF2, ZNF302

Column: pcbi.1004765.s016.xlsx-A_Reactome_gene_lists-Unnamed_1078
Genes (5): MKNK1, NDUFV2, PTH2R, RAPGEF3, ZNF304

Column: pcbi.1004765.s016.xlsx-A_Reactome_gene_lists-Unnamed_1079
Genes (5): MKS1, NDUFV3, PTHLH, RAPGEF4, ZNF311

Column: pcbi.1004765.s016.xlsx-A_Reactome_gene_lists-Unnamed_1080
Genes (5): MLN, NEU1, PTK2, RASA1, ZNF317

Column: pcbi.1004765.s016.xlsx-A_Reactome_gene_lists-Unnamed_1081
Genes (5): MLNR, NEU2, PTPRA, RASA2, ZNF320

Column: pcbi.1004765.s016.xlsx-A_Reactome_gene_lists-Unnamed_1082
Genes (5): MLST8, NEU3, PYY, RASA3, ZNF324

Column: pcbi.1004765.s016.xlsx-A_Reactome_gene_lists-Unnamed_1083
Genes (5): MMP10, NEU4, QRFP, RASA4, ZNF324B

Column: pcbi.1004765.s016.xlsx-A_Reactome_gene_lists-Unnamed_1084
Genes (5): MMP2, NFS1, QRFPR, RASAL1, ZNF331

Column: pcbi.1004765.s016.xlsx-A_Reactome_gene_lists-Unnamed_1085
Genes (5): MMP3, NFYA, RAC1, RASAL2, ZNF333

Column: pcbi.1004765.s016.xlsx-A_Reactome_gene_lists-Unnamed_1086
Genes (5): MMP9, NFYB, RAC2, RASAL3, ZNF334

Column: pcbi.1004765.s016.xlsx-A_Reactome_gene_lists-Unnamed_1087
Genes (5): MOB1A, NFYC, RAF1, RASGEF1A, ZNF337

Column: pcbi.1004765.s016.xlsx-A_Reactome_gene_lists-Unnamed_1088
Genes (5): MOB1B, NHLRC1, RAMP1, RASGRF1, ZNF33A

Column: pcbi.1004765.s016.xlsx-A_Reactome_gene_lists-Unnamed_1089
Genes (5): MOV10, NME1, RAMP2, RASGRF2, ZNF33B

Column: pcbi.1004765.s016.xlsx-A_Reactome_gene_lists-Unnamed_1091
Genes (5): MTMR4, NME4, RAP1A, RASGRP2, ZNF343

Column: pcbi.1004765.s016.xlsx-A_Reactome_gene_lists-Unnamed_1092
Genes (5): MTNR1A, NMNAT1, RAP1B, RASGRP3, ZNF347

Column: pcbi.1004765.s016.xlsx-A_Reactome_gene_lists-Unnamed_1093
Genes (5): MTNR1B, NMNAT2, RAPGEF2, RASGRP4, ZNF350

Column: pcbi.1004765.s016.xlsx-A_Reactome_gene_lists-Unnamed_1094
Genes (5): MTOR, NMNAT3, RASA1, RBCK1, ZNF354A

Column: pcbi.1004765.s016.xlsx-A_Reactome_gene_lists-Unnamed_1095
Genes (5): MYC, NNMT, RASA2, RBSN, ZNF354B

Column: pcbi.1004765.s016.xlsx-A_Reactome_gene_lists-Unnamed_1096
Genes (5): MYD88, NNT, RASA3, RBX1, ZNF354C

Column: pcbi.1004765.s016.xlsx-A_Reactome_gene_lists-Unnamed_1097
Genes (5): MYH10, NOS3, RASA4, RCHY1, ZNF37A

Column: pcbi.1004765.s016.xlsx-A_Reactome_gene_lists-Unnamed_1098
Genes (5): MYH11, NOSIP, RASAL1, REL, ZNF382

Column: pcbi.1004765.s016.xlsx-A_Reactome_gene_lists-Unnamed_1099
Genes (5): MYH14, NOSTRIN, RASAL2, RELA, ZNF383

Column: pcbi.1004765.s016.xlsx-A_Reactome_gene_lists-Unnamed_1100
Genes (5): MYH9, NPAS2, RASAL3, RELB, ZNF394

Column: pcbi.1004765.s016.xlsx-A_Reactome_gene_lists-Unnamed_1101
Genes (5): MYL12B, NPC1L1, RASGEF1A, RICTOR, ZNF398

Column: pcbi.1004765.s016.xlsx-A_Reactome_gene_lists-Unnamed_1102
Genes (5): MYL6, NQO1, RASGRF1, RILP, ZNF41

Column: pcbi.1004765.s016.xlsx-A_Reactome_gene_lists-Unnamed_1103
Genes (5): MYL9, NR1D1, RASGRF2, RIPK1, ZNF415

Column: pcbi.1004765.s016.xlsx-A_Reactome_gene_lists-Unnamed_1104
Genes (5): MYLK, NR1H4, RASGRP1, RIPK2, ZNF416

Column: pcbi.1004765.s016.xlsx-A_Reactome_gene_lists-Unnamed_1105
Genes (5): MYO7A, NRF1, RASGRP2, RIPK3, ZNF417

Column: pcbi.1004765.s016.xlsx-A_Reactome_gene_lists-Unnamed_1106
Genes (5): MYO9A, NSDHL, RASGRP3, RNASEL, ZNF418

Column: pcbi.1004765.s016.xlsx-A_Reactome_gene_lists-Unnamed_1107
Genes (5): MYO9B, NT5C, RASGRP4, RNF111, ZNF419

Column: pcbi.1004765.s016.xlsx-A_Reactome_gene_lists-Unnamed_1108
Genes (5): NAPEPLD, NT5C1A, RBX1, RNF123, ZNF420

Column: pcbi.1004765.s016.xlsx-A_Reactome_gene_lists-Unnamed_1109
Genes (5): NCAM1, NT5C1B, RGR, RNF125, ZNF425

Column: pcbi.1004765.s016.xlsx-A_Reactome_gene_lists-Unnamed_1110
Genes (5): NCF1, NT5C2, RGS1, RNF135, ZNF426

Column: pcbi.1004765.s016.xlsx-A_Reactome_gene_lists-Unnamed_1111
Genes (5): NCF2, NT5C3A, RGS10, RNF138, ZNF429

Column: pcbi.1004765.s016.xlsx-A_Reactome_gene_lists-Unnamed_1112
Genes (5): NCF4, NT5E, RGS11, RNF14, ZNF43

Column: pcbi.1004765.s016.xlsx-A_Reactome_gene_lists-Unnamed_1113
Genes (5): NCK1, NT5M, RGS12, RNF144B, ZNF430

Column: pcbi.1004765.s016.xlsx-A_Reactome_gene_lists-Unnamed_1114
Genes (5): NCK2, NUBP1, RGS14, RNF182, ZNF431

Column: pcbi.1004765.s016.xlsx-A_Reactome_gene_lists-Unnamed_1115
Genes (5): NCKAP1, NUBP2, RGS17, RNF19B, ZNF432

Column: pcbi.1004765.s016.xlsx-A_Reactome_gene_lists-Unnamed_1116
Genes (5): NCKAP1L, NUDT1, RGS18, RNF216, ZNF433

Column: pcbi.1004765.s016.xlsx-A_Reactome_gene_lists-Unnamed_1117
Genes (5): NCKIPSD, NUDT10, RGS19, RNF220, ZNF436

Column: pcbi.1004765.s016.xlsx-A_Reactome_gene_lists-Unnamed_1118
Genes (5): NCOA2, NUDT11, RGS2, RNF25, ZNF439

Column: pcbi.1004765.s016.xlsx-A_Reactome_gene_lists-Unnamed_1119
Genes (5): NCOA3, NUDT15, RGS20, RNF34, ZNF440

Column: pcbi.1004765.s016.xlsx-A_Reactome_gene_lists-Unnamed_1120
Genes (5): NCOR1, NUDT16, RGS21, RNF4, ZNF441

Column: pcbi.1004765.s016.xlsx-A_Reactome_gene_lists-Unnamed_1121
Genes (5): NCOR2, NUDT18, RGS4, RNF41, ZNF442

Column: pcbi.1004765.s016.xlsx-A_Reactome_gene_lists-Unnamed_1122
Genes (5): NCSTN, NUDT3, RGS6, RNF6, ZNF443

Column: pcbi.1004765.s016.xlsx-A_Reactome_gene_lists-Unnamed_1123
Genes (5): NDC80, NUDT4, RGS7, RPS27A, ZNF445

Column: pcbi.1004765.s016.xlsx-A_Reactome_gene_lists-Unnamed_1124
Genes (5): NDE1, NUDT5, RGS8, RPS6KA1, ZNF446

Column: pcbi.1004765.s016.xlsx-A_Reactome_gene_lists-Unnamed_1125
Genes (5): NDEL1, NUDT9, RGS9, RPS6KA2, ZNF45

Column: pcbi.1004765.s016.xlsx-A_Reactome_gene_lists-Unnamed_1126
Genes (5): NEDD4, NUP107, RHO, RPS6KA3, ZNF454

Column: pcbi.1004765.s016.xlsx-A_Reactome_gene_lists-Unnamed_1127
Genes (5): NEDD4L, NUP133, RHOA, RPS6KA5, ZNF460

Column: pcbi.1004765.s016.xlsx-A_Reactome_gene_lists-Unnamed_1128
Genes (5): NEDD8, NUP153, RHOB, RPS6KB2, ZNF461

Column: pcbi.1004765.s016.xlsx-A_Reactome_gene_lists-Unnamed_1129
Genes (5): NEFL, NUP155, RHOC, RSAD2, ZNF468

Column: pcbi.1004765.s016.xlsx-A_Reactome_gene_lists-Unnamed_1134
Genes (5): NF2, NUP214, ROCK2, S100A12, ZNF480

Column: pcbi.1004765.s016.xlsx-A_Reactome_gene_lists-Unnamed_1135
Genes (5): NFATC1, NUP35, RPS27A, S100B, ZNF483

Column: pcbi.1004765.s016.xlsx-A_Reactome_gene_lists-Unnamed_1136
Genes (5): NFKB1, NUP37, RPS6KA1, SAA1, ZNF484

Column: pcbi.1004765.s016.xlsx-A_Reactome_gene_lists-Unnamed_1137
Genes (5): NFKBIA, NUP43, RPS6KA2, SAMHD1, ZNF485

Column: pcbi.1004765.s016.xlsx-A_Reactome_gene_lists-Unnamed_1138
Genes (5): NGEF, NUP50, RPS6KA3, SAR1B, ZNF486

Column: pcbi.1004765.s016.xlsx-A_Reactome_gene_lists-Unnamed_1139
Genes (5): NGF, NUP54, RRH, SARM1, ZNF490

Column: pcbi.1004765.s016.xlsx-A_Reactome_gene_lists-Unnamed_1140
Genes (5): NGFR, NUP62, RXFP1, SEC13, ZNF492

Column: pcbi.1004765.s016.xlsx-A_Reactome_gene_lists-Unnamed_1141
Genes (5): BEX3, NUP85, RXFP2, SEC23A, ZNF493

Column: pcbi.1004765.s016.xlsx-A_Reactome_gene_lists-Unnamed_1142
Genes (5): NLK, NUP88, RXFP3, SEC24A, ZNF496

Column: pcbi.1004765.s016.xlsx-A_Reactome_gene_lists-Unnamed_1143
Genes (5): NMB, NUP93, RXFP4, SEC24B, ZNF500

Column: pcbi.1004765.s016.xlsx-A_Reactome_gene_lists-Unnamed_1144
Genes (5): NMBR, NUP98, S1PR1, SEC24C, ZNF506

Column: pcbi.1004765.s016.xlsx-A_Reactome_gene_lists-Unnamed_1145
Genes (5): NMS, NUP58, S1PR2, SEC24D, ZNF510

Column: pcbi.1004765.s016.xlsx-A_Reactome_gene_lists-Unnamed_1146
Genes (5): NMT1, NUP42, S1PR3, SEC31A, ZNF514

Column: pcbi.1004765.s016.xlsx-A_Reactome_gene_lists-Unnamed_1147
Genes (5): NMT2, OAT, S1PR4, SEC61A1, ZNF517

Column: pcbi.1004765.s016.xlsx-A_Reactome_gene_lists-Unnamed_1148
Genes (5): NMU, OAZ1, S1PR5, SEC61A2, ZNF519

Column: pcbi.1004765.s016.xlsx-A_Reactome_gene_lists-Unnamed_1149
Genes (5): NMUR1, OAZ2, SAA1, SEC61B, ZNF528

Column: pcbi.1004765.s016.xlsx-A_Reactome_gene_lists-Unnamed_1150
Genes (5): NMUR2, OAZ3, SCT, SEC61G, ZNF529

Column: pcbi.1004765.s016.xlsx-A_Reactome_gene_lists-Unnamed_1151
Genes (5): NOG, OCRL, SCTR, SEH1L, ZNF530

Column: pcbi.1004765.s016.xlsx-A_Reactome_gene_lists-Unnamed_1152
Genes (5): NOS3, ODC1, SELL, SHC1, ZNF540

Column: pcbi.1004765.s016.xlsx-A_Reactome_gene_lists-Unnamed_1153
Genes (5): NOTCH1, OGDH, SH2B1, SHC2, ZNF543

Column: pcbi.1004765.s016.xlsx-A_Reactome_gene_lists-Unnamed_1154
Genes (5): NOTCH2, OGN, SH2D1A, SHC3, ZNF544

Column: pcbi.1004765.s016.xlsx-A_Reactome_gene_lists-Unnamed_1155
Genes (5): NOTCH3, OLAH, SH2D1B, SHH, ZNF546

Column: pcbi.1004765.s016.xlsx-A_Reactome_gene_lists-Unnamed_1156
Genes (5): NOTCH4, OMD, SH3GL2, SMO, ZNF547

Column: pcbi.1004765.s016.xlsx-A_Reactome_gene_lists-Unnamed_1157
Genes (5): NOTUM, OPLAH, SH3KBP1, SOS1, ZNF548

Column: pcbi.1004765.s016.xlsx-A_Reactome_gene_lists-Unnamed_1158
Genes (5): NOX1, OSBP, SH3RF1, SOS2, ZNF549

Column: pcbi.1004765.s016.xlsx-A_Reactome_gene_lists-Unnamed_1159
Genes (5): NOX3, OTC, SHC1, SPRED1, ZNF550

Column: pcbi.1004765.s016.xlsx-A_Reactome_gene_lists-Unnamed_1160
Genes (5): NOXA1, OXCT1, SHC2, SPRED2, ZNF551

Column: pcbi.1004765.s016.xlsx-A_Reactome_gene_lists-Unnamed_1161
Genes (5): NOXO1, P4HB, SHC3, SPRED3, ZNF552

Column: pcbi.1004765.s016.xlsx-A_Reactome_gene_lists-Unnamed_1162
Genes (5): NPB, PAH, SIGIRR, SPTA1, ZNF554

Column: pcbi.1004765.s016.xlsx-A_Reactome_gene_lists-Unnamed_1163
Genes (5): NPBWR1, PAICS, SIGLEC1, SPTAN1, ZNF555

Column: pcbi.1004765.s016.xlsx-A_Reactome_gene_lists-Unnamed_1164
Genes (5): NPBWR2, PANK1, SIGLEC10, SPTB, ZNF556

Column: pcbi.1004765.s016.xlsx-A_Reactome_gene_lists-Unnamed_1165
Genes (5): NPFF, PANK2, SIGLEC11, SPTBN1, ZNF557

Column: pcbi.1004765.s016.xlsx-A_Reactome_gene_lists-Unnamed_1166
Genes (5): NPFFR1, PANK3, SIGLEC12, SPTBN2, ZNF558

Column: pcbi.1004765.s016.xlsx-A_Reactome_gene_lists-Unnamed_1167
Genes (5): NPFFR2, PANK4, SIGLEC14, SPTBN4, ZNF559

Column: pcbi.1004765.s016.xlsx-A_Reactome_gene_lists-Unnamed_1168
Genes (5): NPHP4, PAOX, SIGLEC15, SPTBN5, ZNF560

Column: pcbi.1004765.s016.xlsx-A_Reactome_gene_lists-Unnamed_1169
Genes (5): NPS, PAPSS1, SIGLEC16, SRC, ZNF561

Column: pcbi.1004765.s016.xlsx-A_Reactome_gene_lists-Unnamed_1170
Genes (5): NPSR1, PAPSS2, SIGLEC5, SST, ZNF562

Column: pcbi.1004765.s016.xlsx-A_Reactome_gene_lists-Unnamed_1171
Genes (5): NPW, PC, SIGLEC6, SSTR1, ZNF563

Column: pcbi.1004765.s016.xlsx-A_Reactome_gene_lists-Unnamed_1172
Genes (5): NPY, PCBD1, SIGLEC7, SSTR2, ZNF564

Column: pcbi.1004765.s016.xlsx-A_Reactome_gene_lists-Unnamed_1173
Genes (5): NPY1R, PCCA, SIGLEC8, SSTR3, ZNF565

Column: pcbi.1004765.s016.xlsx-A_Reactome_gene_lists-Unnamed_1174
Genes (5): NPY2R, PCCB, SIGLEC9, SSTR4, ZNF566

Column: pcbi.1004765.s016.xlsx-A_Reactome_gene_lists-Unnamed_1175
Genes (5): NPY4R, PCK1, SIKE1, SSTR5, ZNF567

Column: pcbi.1004765.s016.xlsx-A_Reactome_gene_lists-Unnamed_1176
Genes (5): NPY5R, PCK2, SIPA1, SUCNR1, ZNF568

Column: pcbi.1004765.s016.xlsx-A_Reactome_gene_lists-Unnamed_1177
Genes (5): NR4A1, PCYT1A, SIRPB1, SYNGAP1, ZNF569

Column: pcbi.1004765.s016.xlsx-A_Reactome_gene_lists-Unnamed_1178
Genes (5): NRAS, PCYT1B, SKP1, TAAR1, ZNF570

Column: pcbi.1004765.s016.xlsx-A_Reactome_gene_lists-Unnamed_1179
Genes (5): NRG1, PCYT2, SKP2, TAAR2, ZNF571

Column: pcbi.1004765.s016.xlsx-A_Reactome_gene_lists-Unnamed_1181
Genes (5): NRG3, PDHB, SLAMF7, TAAR5, ZNF577

Column: pcbi.1004765.s016.xlsx-A_Reactome_gene_lists-Unnamed_1182
Genes (5): NRG4, PDHX, SLC11A1, TAAR6, ZNF582

Column: pcbi.1004765.s016.xlsx-A_Reactome_gene_lists-Unnamed_1183
Genes (5): NRP1, PDK1, SMURF1, TAAR8, ZNF583

Column: pcbi.1004765.s016.xlsx-A_Reactome_gene_lists-Unnamed_1184
Genes (5): NRP2, PDK2, SMURF2, TAAR9, ZNF584

Column: pcbi.1004765.s016.xlsx-A_Reactome_gene_lists-Unnamed_1185
Genes (5): NSL1, PDK3, SOCS1, TAC1, ZNF585A

Column: pcbi.1004765.s016.xlsx-A_Reactome_gene_lists-Unnamed_1186
Genes (5): NSMAF, PDK4, SOCS2, TAC3, ZNF585B

Column: pcbi.1004765.s016.xlsx-A_Reactome_gene_lists-Unnamed_1187
Genes (5): NTRK1, PDP1, SOCS3, TACR1, ZNF586

Column: pcbi.1004765.s016.xlsx-A_Reactome_gene_lists-Unnamed_1188
Genes (5): NTRK2, PDP2, SOS1, TACR2, ZNF587

Column: pcbi.1004765.s016.xlsx-A_Reactome_gene_lists-Unnamed_1189
Genes (5): NTS, PDPR, SP100, TACR3, ZNF589

Column: pcbi.1004765.s016.xlsx-A_Reactome_gene_lists-Unnamed_1190
Genes (5): NTSR1, PDSS1, SPRED1, TAS1R1, ZNF595

Column: pcbi.1004765.s016.xlsx-A_Reactome_gene_lists-Unnamed_1191
Genes (5): NTSR2, PDSS2, SPRED2, TAS1R2, ZNF596

Column: pcbi.1004765.s016.xlsx-A_Reactome_gene_lists-Unnamed_1192
Genes (5): NUDC, PDXK, SPRED3, TAS1R3, ZNF597

Column: pcbi.1004765.s016.xlsx-A_Reactome_gene_lists-Unnamed_1193
Genes (5): NUF2, PDZD11, SPSB1, TAS2R1, ZNF599

Column: pcbi.1004765.s016.xlsx-A_Reactome_gene_lists-Unnamed_1194
Genes (5): NUMB, PEMT, SPSB2, TAS2R10, ZNF600

Column: pcbi.1004765.s016.xlsx-A_Reactome_gene_lists-Unnamed_1195
Genes (5): NUP107, PEX11A, SPSB4, TAS2R13, ZNF605

Column: pcbi.1004765.s016.xlsx-A_Reactome_gene_lists-Unnamed_1196
Genes (5): NUP133, PFAS, SPTA1, TAS2R14, ZNF606

Column: pcbi.1004765.s016.xlsx-A_Reactome_gene_lists-Unnamed_1197
Genes (5): NUP160, PFKFB1, SPTAN1, TAS2R16, ZNF607

Column: pcbi.1004765.s016.xlsx-A_Reactome_gene_lists-Unnamed_1198
Genes (5): NUP37, PFKFB2, SPTB, TAS2R19, ZNF610

Column: pcbi.1004765.s016.xlsx-A_Reactome_gene_lists-Unnamed_1199
Genes (5): NUP43, PFKFB3, SPTBN1, TAS2R20, ZNF611

Column: pcbi.1004765.s016.xlsx-A_Reactome_gene_lists-Unnamed_1200
Genes (5): NUP85, PFKFB4, SPTBN2, TAS2R3, ZNF613

Column: pcbi.1004765.s016.xlsx-A_Reactome_gene_lists-Unnamed_1201
Genes (5): NUP98, PFKL, SPTBN4, TAS2R30, ZNF614

Column: pcbi.1004765.s016.xlsx-A_Reactome_gene_lists-Unnamed_1202
Genes (5): OBSCN, PFKM, SPTBN5, TAS2R31, ZNF615

Column: pcbi.1004765.s016.xlsx-A_Reactome_gene_lists-Unnamed_1203
Genes (5): OCRL, PFKP, SQSTM1, TAS2R38, ZNF616

Column: pcbi.1004765.s016.xlsx-A_Reactome_gene_lists-Unnamed_1204
Genes (5): OFD1, PGAM1, SRC, TAS2R39, ZNF619

Column: pcbi.1004765.s016.xlsx-A_Reactome_gene_lists-Unnamed_1205
Genes (5): OMG, PGAM2, SRMS, TAS2R4, ZNF620

Column: pcbi.1004765.s016.xlsx-A_Reactome_gene_lists-Unnamed_1206
Genes (5): OPHN1, PGD, STAT1, TAS2R40, ZNF621

Column: pcbi.1004765.s016.xlsx-A_Reactome_gene_lists-Unnamed_1207
Genes (5): OPN1LW, PGK1, STAT2, TAS2R41, ZNF624

Column: pcbi.1004765.s016.xlsx-A_Reactome_gene_lists-Unnamed_1208
Genes (5): OPN1MW, PGLS, STAT3, TAS2R42, ZNF625

Column: pcbi.1004765.s016.xlsx-A_Reactome_gene_lists-Unnamed_1209
Genes (5): OPN1SW, PGM1, STAT5A, TAS2R43, ZNF626

Column: pcbi.1004765.s016.xlsx-A_Reactome_gene_lists-Unnamed_1210
Genes (5): OPN3, PGM2, STAT5B, TAS2R45, ZNF627

Column: pcbi.1004765.s016.xlsx-A_Reactome_gene_lists-Unnamed_1211
Genes (5): OPN4, PGS1, STAT6, TAS2R46, ZNF641

Column: pcbi.1004765.s016.xlsx-A_Reactome_gene_lists-Unnamed_1212
Genes (5): OPN5, PHGDH, STIM1, TAS2R5, ZNF649

Column: pcbi.1004765.s016.xlsx-A_Reactome_gene_lists-Unnamed_1213
Genes (5): OPRD1, PHKA1, STUB1, TAS2R50, ZNF655

Column: pcbi.1004765.s016.xlsx-A_Reactome_gene_lists-Unnamed_1214
Genes (5): OPRK1, PHKA2, SUGT1, TAS2R60, ZNF658

Column: pcbi.1004765.s016.xlsx-A_Reactome_gene_lists-Unnamed_1216
Genes (5): OPRM1, PHKG1, SYK, TAS2R8, ZNF660

Column: pcbi.1004765.s016.xlsx-A_Reactome_gene_lists-Unnamed_1217
Genes (5): OR10A2, PHKG2, SYNGAP1, TAS2R9, ZNF662

Column: pcbi.1004765.s016.xlsx-A_Reactome_gene_lists-Unnamed_1218
Genes (5): OR10A3, PHOSPHO1, TAB1, TBXA2R, ZNF664

Column: pcbi.1004765.s016.xlsx-A_Reactome_gene_lists-Unnamed_1219
Genes (5): OR10A4, PHYH, TAB2, TEK, ZNF665

Column: pcbi.1004765.s016.xlsx-A_Reactome_gene_lists-Unnamed_1220
Genes (5): OR10A5, PHYKPL, TAB3, TIAM1, ZNF667

Column: pcbi.1004765.s016.xlsx-A_Reactome_gene_lists-Unnamed_1221
Genes (5): OR10A6, PI4K2A, TANK, TIAM2, ZNF668

Column: pcbi.1004765.s016.xlsx-A_Reactome_gene_lists-Unnamed_1222
Genes (5): OR10A7, PI4K2B, TAP1, TLN1, ZNF669

Column: pcbi.1004765.s016.xlsx-A_Reactome_gene_lists-Unnamed_1223
Genes (5): OR10AC1, PI4KA, TAP2, TRH, ZNF670

Column: pcbi.1004765.s016.xlsx-A_Reactome_gene_lists-Unnamed_1224
Genes (5): OR10AD1, PI4KB, TAPBP, TRHR, ZNF671
